Paper: PMC11619670
Gene lists read by software from the paper's tables and supplementary files (Rummagene). Names were converted to human gene symbols, whatever the organism studied; row order is not kept.

Column: 13034_2024_Article_838.nxml-Table_2-Model
Genes (5): C5, C2, C6, C3, C4A
